Gene lists read by software from the paper's tables and supplementary files (Rummagene). Names were converted to human gene symbols, whatever the organism studied; row order is not kept.

Genes (6): BECN1, MAP1LC3A, MFN2, PINK1, SQSTM1, ULK1
Column: fcell-10-994037.nxml--Types_of_mitophagy
Caption: as type 1, type 2, and type 3 mitophagy, each with its own characteristics (**Table 1**)  Characteristics of the three types of mitochondriaPI3KBECN1ULK1LC3PINK1ParkinMFN2SQSTM1p62

Paper: PMC9524158
